Paper: PMC6471105
Source: Rummagene, which extracts columns of genes from supplementary tables. Genes are given as human symbols even where the study used another organism, and not in the table's order.

Column: materials-12-00885.nxml--Code
Caption: reflected light appears, compared to eight basic and six additional Munsell color samples; see **Table 1**  List of Commission Internationale de l’Eclairage (CIE) Test Color SamplesC1C2C3C4C5C6C7C8C9C10C11C12C13C14
Genes (9): C12orf57, C2, C3, C4A, C5, C6, C7, C9, SUPT20H
